Paper: PMC8890547
Source: Rummagene, which extracts columns of genes from supplementary tables. Genes are given as human symbols even where the study used another organism, and not in the table's order.

Column: ZJOM_A_2041790_SM2027.docx-0-S100A8
Caption: Supplemental Material  Click here for additional data file
Genes (6): IL33 IL10 IL6 S100A12 HMGB1 S100A9
